Gene lists read by software from the paper's tables and supplementary files (Rummagene). Names were converted to human gene symbols, whatever the organism studied; row order is not kept.

Genes (6): HERC2, SLC24A4, NOX4, IRF4, OCA2, TYR
Column: mmc3.xlsx-Supplementary-File-2-Overlapped_Gene
Caption: identified known pigmentation loci harboring one causal signal within IRF4, TYR, SLC24A4, and TYR (**Data S2**)  Data S2. FINEMAP results and annotation of loci with logBF ≥ 2, related to STAR Methods

Paper: PMC9194134
